Paper: PMC8963497
Source: Rummagene, which extracts columns of genes from supplementary tables. Genes are given as human symbols even where the study used another organism, and not in the table's order.

Column: Table_3.CSV--Well
Caption: key. Light gray shading between pairs of species connects regions shared by both. See **Supplementary Table 3**  Growth data for Methylobacterium strains on diverse compounds, shown in Figure 5. Time, incubation time in hours. Species, abbreviated strain name. Substrate, carbon substrate. Well, location of the replicate in a multiwell culture plate. OD, optical density at 600 nm  Click here for additional data file
Genes (13): C7, C4A, C2, CD80, MAB21L3, ARHGEF15, DIO3, DIO2, C5, C6, PLEKHM1, ACKR2, C3
